Paper: PMC11868562 (part 3 of 4)
Gene lists read by software from the paper's tables and supplementary files (Rummagene). Names were converted to human gene symbols, whatever the organism studied; row order is not kept.

Column: 41540_2025_498_MOESM2_ESM.xlsx-PapR-Gene_symbol
Genes (1681): FNDC1 AUNIP IL22 BZW1 CNTN1 OLAH CCN5 UBASH3A PTPRCAP RECK HOXA7 BMP7 BMAL2 IRF7 ACSBG1 TNFRSF21 CXCL2 SLC30A9 H1-2 HMOX1 SEC24A CNKSR2 SPRR1B MAF GK5 INPP5A IRS4 RASSF9 CRISPLD1 PTAFR KPNA2 C1QB MLKL PRR15L NCF1 ANKRD50 SNX21 EIF3M WNT7B CCL13 COTL1 LYN GATA6 IL1B NR4A3 DIO2 IRF1 APOL3 CMTM7 NPY5R CIMAP1C MS4A7 GIPC2 C1orf21 GK3 ST6GALNAC1 ZC2HC1A GZMK PECR PLAC1 SLC46A3 GIMAP6 PVRIG CYBA ADIRF CTSB HRCT1 CCDC127 DSEL HERC6 TPM2 KLHDC10 PCLAF CERS6 CD83 LY86 RAB3B LCE3D SH3RF2 ADCY2 REPS2 MAP1B TNNC1 CEACAM7 MYH3 MECOM FKBP7 CARD6 CX3CR1 ZNF395 ADGRF4 TGFBI RIPOR3 PLSCR1 ATP12A SLC7A7 ETV7 MAML2 KRT77 SEC14L1 PTPN7 UPK1A B2M HOXC9 PAPPA SCARA3 GPR18 SLC2A12 NCALD LAP3 TRPM8 CADM1 CXCL8 ADAM28 SAMD9 UBE2L6 TOM1L2 INPP4B ABCG1 TMEM213 LY6E SLC7A5 IL19 LIN7B HMGCS1 FBLN1 PKIB FAM117A CHST11 CALN1 CHI3L2 KIF21A ANKRD33B EMP1 C19orf33 RORA CHN1 MNDA HLA-DOB PGD PKP1 ADGRL3 MPP7 XDH DOK4 ANKFN1 MLIP IL7 KRT2 MEF2A SPRR3 TRIM14 MYCN MYRFL TREM1 LAG3 AKNA GALNT12 TMEM45B ZBTB20 DUSP6 SLC39A8 KRT16 CLEC7A BPY2 LILRB4 GPRIN3 SOD2 IFIT1 ITPRID2 ARHGEF10 CRAT FCN1 TMEM108 ABCD3 PPP1R16B NGEF TGFB2 FH SGCD CHAC2 TMC8 NPR3 SH2D1A RAB23 FOXN3 SSBP2 SLC60A1 SYNCRIP PPM1A MYH11 CXCL1 PLAAT1 SYNE1 FYB1 C9orf152 GIMAP2 DCD MEOX2 SH2D2A RAB27A ADCYAP1 TULP3 CIITA IL6 KLF5 IL32 SERPINA1 WIPF1 ST3GAL1 ARHGEF28 GZMB RHOF MXD1 SORBS1 ACTG2 DTX3L STXBP6 CADM3 SYNPO2 CYP7B1 ZNF471 LARP4 HERC5 TAGAP HDAC11 LYVE1 SLAIN2 LAMA5 ZNF404 CCL8 ZNF658 MOXD1 RRM2 S100A9 MTMR11 MZB1 CHIT1 PDSS1 PROK2 DOK3 CEACAM6 ANGPTL1 KLHDC7B TRIM10 CMBL CXCL16 STAT1 FZD2 DST MYO1F BCL2L11 MICAL2 XAF1 CXCL13 ZC3H12D CD8A F3 CSPG5 LYPD6B ZFPM2 CH25H IL18 SLC19A3 GATA3 TMEM176B APOBEC3B SP8 GPR183 SIRAL2 SLC43A2 PLA1A IL21R LAMB4 PKIA TYROBP NYNRIN UTY HTR3A PLA2G2F CBX3 DMXL2 LAIR1 PNLDC1 ADAMTSL3 MGST1 LRRN1 CRABP1 XK HCLS1 GJB6 FAXDC2 ARHGAP28 ADTRP MINDY2 LAIR2 PRELP ACAD8 PLLP ENTREP1 PCDHB16 PLA2G7 DDO GALNT16 PIPOX CD55 IRF8 CXCL11 JMY PRSS27 EFEMP1 HK2 PTN TF EOMES CSF2RB ARG1 TSPAN2 EFHD2 ADGRD1 LAMTOR4 SLITRK6 THEMIS2 ARPC1B SLC25A18 SENP2 CEP19 MSX1 MAB21L3 KY PARD3B DSC1 TMT1B KBTBD6 CDHR1 DCTN5 SNTB1 C8orf88 TYMP RNF130 ANKRD35 ITGA4 PSME3 TNNI2 TKT KRT6A RDH16 PARVG SMPD3 HPSE NFIX DLGAP5 SYT17 COX7A1 RAPGEF4 WNT11 CEBPD LCORL RPS4Y1 SCRG1 PTPN20 SELE CTSC MAP4K1 NAB1 GOSR2 SPRY1 ETS1 LDLR SLC38A4 TIGIT PHACTR3 SLC15A3 ADGRG7 AQP5 MATCAP2 IL36G PLBD1 OTUB2 EIF3F BTBD16 MSRB1 NOLC1 MCC IFI44 TMEM176A GSTO2 PCGF5 APOC1 RARRES1 GJB2 TRIM22 TRAT1 GAN FGFBP2 SLITRK4 UBIAD1 AP1S3 SGK2 ACKR3 TNFRSF1B CCL27 FCGR2A NABP1 AK7 PRDM2 PDPN TBX3 RHPN2 ACAA2 CTSL SEC14L4 CYBRD1 MS4A4A CARHSP1 PCDHB6 WIF1 PRLR CD48 HAS3 BCL2L14 SLAMF8 ARHGAP5 ZNF57 OSR1 SFMBT2 AKR1B10 RTP4 ISG20 TAC1 DSC2 CFAP300 LEP ACVR2A DAPL1 GNAI1 DIRAS3 BBOX1 MMP10 TMEM266 LGALS8 PGBD5 C5orf46 ACKR4 NMNAT3 FAM169A TAP1 MPEG1 UGT8 ZNF521 NTS ASAP2 SPINK1 KYNU CCDC80 FERMT3 CYP27B1 FAR2 HLA-F PCP4 ARL5B HLA-B SCARA5 C1R TENT5B CYBB CCL17 CCL19 TMPRSS4 CD6 BIRC3 VMP1 EWSR1 RAI14 FMO2 SOAT1 GUCY1A2 LPXN SCEL THEMIS MOCOS SLAMF1 CGAS OAS1 PDXK BCO1 MOCS1 DLG2 MCTP1 HOXB7 MMP28 HS3ST6 SLFN5 PHYHIP SLCO3A1 ANO1 IFITM10 ABRAXAS1 ERBB4 PCP4L1 ANGPTL7 PTGS1 CD84 TNFAIP2 HLA-DRB1 LCN2 SAR1B RGS7BP APOL1 CLDN1 POU3F1 ACP1 GPM6A ADRB2 FGFR2 DSTN HCK ABCF2 SDC4 LNX1 FUT3 PAK3 MME HLF TBX5 KLF9 OMD PDE4DIP TMEM165 LY96 ICAM3 FGR TMEM97 C2orf68 SOCS3 CCRL2 EVI2A SCGB3A1 DIRAS2 COL6A5 HPGDS ENTPD1 BATF3 OLFML2A SPOCK2 DERL1 IL18RAP HP RGS18 TNNT1 ZNF589 HS3ST3A1 ANXA1 ITGA2 FPR1 YME1L1 IL7R SDCCAG8 SH2B3 HLA-DPA1 PCDH7 ACER3 SLC20A1 PTGDS PTPN3 IGFL1 HYAL4 P2RY13 ETHE1 SLC26A9 APBA1 TNFRSF17 DSG3 FBXO17 ARL9 KLRD1 TGM1 NRP2 IL20 ZFAND5 CEP126 GBP5 IGSF6 OGN SLC22A15 IL37 SPP1 SLC38A1 RAC2 JAK3 CCR5 STMN2 S100A2 GALK2 PTPRE KRT31 ANKDD1A FUT7 CAMSAP3 CLEC4D PCOLCE2 GRIN2A IL22RA2 SLC7A11 PNP DNASE1L3 KLC3 GPT2 KLK1 RUBCNL ELAVL2 GLDC ZNF366 POLR3G EDN1 ACSM3 NOCT WFDC12 CYTIP PLP1 HCST NRTN NETO2 SPRR1A CHRDL1 GDPD2 SIPA1L2 PPP1R16A SLC51A LRP8 DUSP16 FOXP2 ENPP5 GBP6 SPCS3 RAB2A FDCSP CLDN8 RPS24 DORIP1 IL13RA1 CLDN23 PSMB9 HNRNPU ITGB5 NPL C3 SRGAP2C CCL22 POF1B ELF3 SLA2 ME1 SASH3 NUP210 NR3C1 SMURF2 SLC15A1 DNAJB2 EIF1AY ADAP2 CD36 SRGN BCAR3 TMEM91 CD3D CD72 RNF180 CSF2RA CNDP1 COL8A1 AHNAK2 PTPRO S100P NAMPT PPARG PGM5 AIF1 PLAGL1 ANG IRS2 CCSAP BCL2L10 EPSTI1 CRY2 CD1B FBXW7 GABRA4 MYCL RNASE7 RAB20 MELTF CD96 ACSL5 TNFSF14 SPRR2B BGN PLEKHA5 CSRNP3 MOGAT1 DIXDC1 RORC SMARCE1 ZNF677 RIT1 SLC1A2 CFAP251 ARSF KRTAP8-1 PTPN22 MS4A6A LY9 APBB1IP PAPSS2 ADAM8 OSMR MFAP5 AURKA SPC25 CRABP2 NR1H3 GTSE1 PTPN13 TPBG CD247 DNMBP NR3C2 LDLRAD3 CCND1 UPP1 C1orf54 WDR47 UBR4 CLCA2 COL21A1 SRXN1 NCOA7 CCL2 PNPLA4 GATAD2B DNAJB4 TRIL POSTN PIK3R5 ST8SIA4 PSMB10 WNT5B TNFSF15 PEG3 OLFM4 CKS2 CD28 SIGLEC10 MFSD2A S100A7A IL17D SH3PXD2A DOK7 DUSP1 KRT6B DPP6 CLEC10A TRAM1L1 NUAK1 KLRG2 AWAT1 EPCAM ISL1 EGR2 ASPA PTPN21 GIMAP4 UBE2F PLCB4 C1QTNF7 GSTA3 TBC1D10C CAB39L STEAP1 CENPN TMPRSS11D ATP6V1B2 TLR8 SLCO4C1 COL6A6 MCL1 COL1A2 CD38 CNN1 NCAPG BAG1 SGCG CDON AKAP12 TCEA3 KLK10 CCR2 VAPA TIMP3 CRYAB KCNMB4 SLC44A1 NLRP3 ORAI1 PRF1 SYBU ERO1A CYP4F2 DYNC1I1 INSYN1 TLR1 TENT5A SERPINB1 TLCD3A CALHM6 KLRB1 CFLAR DLX4 MTURN CD86 SOX6 IFNLR1 MCOLN2 RFX2 ACAT2 TNMD IL12RB2 SLC6A14 ADAMDEC1 RHOH JHY HOXB2 DKK2 ZNF44 PREX1 SLC14A1 DAAM1 PLIN5 LCE1E TNFRSF9 AAMDC EFNA5 THAP2 SCIN ARHGAP25 SCD5 TLR2 SNX20 RRAD GZMH KLK13 ZNF717 CHD1L FABP6 HS3ST3B1 IRF9 SLC2A3 PYHIN1 MAGI1 NUDT11 CCL5 DNAH17 MICB KCNJ15 FOXC1 FA2H RBP7 SCD HLA-DMA FBP1 LAMP3 GPR15LG ELL3 MAPT SCO2 PILRA LIPA GAL3ST4 HLA-DQB1 WNT5A CERS3 PDGFD COQ8A SAMSN1 USP9Y CTH CLEC4E TMEM107 KDM5A CALML3 CXCL6 TUFT1 NDP HES5 KLK6 CR1 NLGN4Y PLXNA4 PRELID2 SCGB1D2 ADAM19 FKBP11 GNLY SOCS1 ZNF254 GZMA SERPINB13 UBA6 LAT2 SCCPDH WNT4 EML6 MPZL2 RHOBTB3 KBTBD8 MARCKSL1 SLC2A13 HOXA5 CDH26 ENO1 BCL2A1 FMO3 CCL4 DAPK2 CYP4B1 PITX2 PCM1 TMEM116 CHRNA9 CLEC4A NFAT5 ELOVL5 KDELR3 COL14A1 MS4A1 PARD3 C1orf162 LAPTM5 ARFGEF3 LTB HLA-DRA VSNL1 JDP2 MID2 GLUL GLRB CUX2 LILRB2 CTSZ HUNK MLLT10 NR2E1 ALDH1A3 CCDC85A WDR72 STEAP1B BTC INSIG1 BCL11B SLC12A8 WEE1 RASSF4 TFEC CYP3A5 IL38 TMEM43 IL17A CCL20 IFI44L OSBPL6 CNDP2 IFITM1 ZBED2 PLIN2 SPTLC3 HSPB3 CEMIP CD209 WNT2B ZNF703 PRUNE2 MMP9 CD200 MMP16 SERPINA12 C1QC CHRNA3 SRD5A1 TMEM47 DIP2C PURA FZD5 NLRC5 ZNF652 P4HA2 ZFY SERPINA3 CYP4X1 BPTF TXNL1 IL12RB1 PTGER4 NLRX1 STEAP4 FOXE1 FGFR3 SIT1 CCDC3 UBE2S LIMCH1 PARP14 PGAP1 ANKRD13C LSAMP PON3 MMP3 JAKMIP2 GREM2 SPIDR SLC46A2 MYH14 LILRB1 CRIP1 CNFN NRXN3 RBM47 IL2RG NSDHL TNF TYSND1 CSTB SLC1A6 IFIT3 SIRPG PLD1 NBDY THRSP PPARD TDO2 SELPLG HSD17B2 TNFRSF4 PDZK1IP1 LCK PIEZO2 ICOS EML1 PAPLN SEL1L3 PKLR FOXQ1 PDE7A MGAT4A ALDH1A1 UBE2D1 MMP1 TMED5 CSGALNACT1 TXNL4B ANGPTL4 EPOP ALOX12 ICAM1 SCML4 STING1 VNN1 GPR84 FPR2 TIFAB VEPH1 APMAP NSG1 LCP1 CXCL10 CEP55 XCL1 RSRP1 CD2 LGALS2 COL1A1 COL17A1 LTF CENPU CD163L1 SLC2A6 CNGA1 SERTM1 OASL SGCE RAB30 CAMK2N1 CD5 MACROD2 PIK3CG ARL14 HAVCR2 PNLIPRP3 CCNA2 MC5R ITGAL CXCL17 CD177 CSTPP1 NFKBIZ UQCRC2 GPR65 CYLD HLA-DOA IFNG GDA LUM ARHGEF26 ABLIM2 PASK PDGFA MKNK1 CXCL5 MKI67 FCHSD1 KCNK7 FCER1G RNF213 PARP9 HLA-DMB SOST AGFG2 KRT19 SH3BP2 SH3D19 C3orf70 EPHB6 DCT CST7 IL27RA KLHL6 TNFSF8 CLDN10 IL4R MMP12 TNFSF10 GIMAP7 ALOX5AP PI15 KANSL1L PXMP4 CTDSPL2 RGS1 PPP1R13L FRMD4A GPRIN2 GCLM ADSS1 STXBP5 PGRMC1 OPTN SNX10 GBP4 SACK1A RNASE4 BATF2 FFAR2 SFRP4 RHOB IFI6 JAML PDK3 OGFOD1 RSAD2 TMEM163 ISG15 KCNJ13 SOX5 WSB1 BCHE LYZ LRRC2 CD27 CAVIN1 CTNNAL1 PIK3AP1 SNX2 MYOM2 PPIF IL18BP FZD10 SCGB2A2 C1QA BST2 CD14 SHC3 GBP1 SLC8A1 PI3 NPY1R SNX1 DCN AFF3 GPSM2 KIF2A HCFC1R1 FLVCR2 PPP1R14C SLCO2B1 NASP TAFA5 PLAAT4 HOXA10 CXCR2 PARD6G TNIP3 NQO1 ALOX15B PLAC9 TMPRSS11E SLA ARHGAP45 AS3MT APOL2 C14orf132 SAMD9L SPRR4 CDK1 GSTM3 KLF4 NUS1 GPR171 ACLY PLAUR FCMR IL15 MMP7 IL10RA PACRG UCP2 MSR1 CCL28 AGR2 CAVIN2 SOX7 CD69 FABP5 CD163 MT1M LYPD1 ZDHHC2 MOGAT2 PTPN14 TPPP IDO1 S100A12 UST SLC5A1 DTX4 SLC5A6 ARID1B APOL4 NAP1L2 PTPRC LST1 HSPA12A PLXNA2 OAS2 PLEKHO1 NCOR2 SGPP2 NLRC3 CKB ARHGAP30 SLC47A1 AREG CMPK2 SGSM1 TACC2 CFB SPARC TINCR COBLL1 SH3TC1 DOCK11 CD47 SYNM NCKAP1L ALOX5 ESRRG PPOX ZFYVE21 FREM2 IRAK3 APCDD1 BATF LOX UBN2 GPR68 GLIS1 SYT8 ARHGAP9 CD274 LRRC17 ITGBL1 STK17A IFNAR2 CCNB1 SUGT1 EXPH5 VCAM1 KIF13A SPAG16 TAP2 TGFBR3 HYCC1 NHLH2 BARD1 CXCL9 TRIM7 WARS1 SELL NEXMIF FBXL4 RPS6KA6 NAIP RFESD MX2 BMP2 C6orf132 EN1 C17orf100 RAPGEFL1 TPPP3 RRAGB GRHL1 DOCK2 C3AR1 FAM20A BMPR1B APOBEC3G RIMBP2 NEBL SPATA6 CXCL14 DENND1A CHL1 CYRIA ACTN1 FOS C12orf56 ARHGDIB CAMK4 NREP PARP12 GATM TNFSF13B EPHB1 WDFY4 LINGO2 CECR2 CHI3L1 RUFY3 SPTLC2 SREBF1 SLC25A33 ZSCAN18 HOXA1 NADK NFE2L3 MCM10 DLK1 LRP4 HOXC4 SAMHD1 SPRY2 EVI2B GMFG KRT79 DHRS9 MERTK TSPAN6 ID4 IKZF1 PRKCQ VAV1 ARG2 CYP39A1 DEGS1 EDIL3 CD74 DDHD1 OPRPN KPLCE C6orf62 RHCG EPPK1 SP140L ARHGEF12 GK IFI16 IFITM3 IGFBP5 ACTB HOXC6 SERPINB4 LAT MSMB RERGL ATP6V1C2 ZNF706 ECHDC1 EFHC2 SERPINB3 KIF23 CDH12 NPTX1 LONRF1 TMEM132B PIGR DYNLRB2 SAMD3 IFNGR1 IL20RB C8orf48 F2R CORO1A AGTR1 RAB31 ACP5 ADAM12 ALDH3A2 NEK6 CCDC71L ZNF568 RIPOR2 C1QTNF3 COL3A1 TNFRSF19 RNASE6 CTNNBIP1 CIDEA UACA BIN2 S100A8 OAS3 PDK4 ITPR2 FOSL1 PRDM11 CARD18 GDPD3 PGAP4 CEACAM1 TPD52 RCSD1 FUT2 DHRS2 NANOS1 LCP2 FRMD3 AASS WWP1 NRN1 WFDC3 DOCK8 PIK3R3 ACADL HOXC10 APOL6 CYP4F8 SELP KMO CD300LF KCNA3 CCL18 IGLL5 PLAT EMX2 DACH1 CXCR6 HOXB3 CHP2 TSPAN8 XG S100A7 CYFIP2 PRRG3 IL2RA PDGFC RRAGD RBP4 SMCO4 SPRR2G VOPP1 PIK3C3 NOVA1 SUSD4 AIM2 PITPNM3 SNCA PPARGC1B HOPX MYO1G TRHDE STAT4 SNX24 ACSL3 GPM6B HLA-DPB1 GALNT6 KDM5D CD24 HBEGF ADH6 CTLA4 IFT38 PLAC8 CD52 PPP1R3C EHBP1L1 TOX FASLG TMEM86A PITPNC1 RELL1 P2RY8 AJUBA AGTRAP HILPDA LRFN5 PDGFRL POU2AF1 GPR155 ADAMTS15 CXCR4 NDNF NAP1L3 TNFRSF10B TCN1 IL4I1 TLR7 TMEM255A C1S CLEC2D IDH1 CPA4 SERPINE2 HOXA3 C1QTNF2 CNTN4 C16orf54 RAI2 CLMP FLT1 GLIPR1 MPZL1 ECM2 SUSD2 AOAH ITK ZNF256 RASSF2 FASN IGH BTLA SLAMF7 FCGR3B GPX8 KRT15 PAX5 PBX3 FHL1 OTUD1 ACP3 TRIB2 CDK5R1 PGCKA1 CYP2J2 MLF1 PHYHD1 NOS1 IKZF3 DRC9 SLC41A1 GM2A THSD4 FHOD3 CCR7 NKG7 ARHGAP29 EHF PAIP2B RAD51B GAP43 NEXN IFI35 FPR3 PCTP TMEM135 TENT5C PIK3CD AKAP19 NT5C3A RABGAP1L LANCL3 NCF4 IL26 MTHFD1 LFNG SLCO5A1 MX1 WNT2 STAR IFI27 ARL11 DCUN1D5 PLEK GPX3 MLXIP CCR1 FSTL1 TIGAR HSPA2 ALAS1 LGR5 HDAC5 KLF8 RASSF6 C2 ZC3HAV1 DOCK10 CTSS DDX3Y COBL IFIH1 ZNF704 GPX2 SKAP1 PPP2R3A FILIP1 MRPL19 MAMDC2 SERPINB9 FBXO6 LZTFL1 MATN4 TMC5 KIF20A SLC16A6 CD53 CRTAM PAMR1 LIPG SIK1 RASAL2 AGMAT FCRL3 ECRG4 TNC CORO2B LRG1 SP110 LGALS3BP PLCG2 JCHAIN EPB41L4B PLA2G2A AADACL2 P2RY10 NDFIP2 CLEC12B AGR3 TMEM237 PLN TRAF3IP3 GCH1 AHNAK STAT3 ITGB2 ADA2 PRICKLE2 SPTAN1 BID TNNT2 ANK3 CD3G

Column: 41540_2025_498_MOESM2_ESM.xlsx-55_Common_DEGs-Unnamed_0
Genes (55): RERGL CTSC SELE CXCR4 CYP39A1 LCE3D KRT6A MMP9 SERPINB3 TMEM255A IL4R RGS1 S100A8 SAMSN1 C5orf46 PI3 COTL1 CD53 SERTM1 TNC SASH3 CHI3L2 S100A9 ENPP5 PAK3 CHP2 C1QTNF7 PLAC8 STEAP4 IL7R BTC CH25H MMP12 KRT16 UPP1 SNX20 GZMB SOCS3 CD48 SPRR2G ISG20 CD274 CD28 SELL BIRC3 ID4 JAML CNKSR2 CCL18 CCL2 S100A7 SERPINB4 RAC2 JAK3 IL37

Column: 41540_2025_498_MOESM3_ESM.xlsx-Acne-Unnamed_4
Genes (159): FAXDC2 CMPK2 ACOX2 MT1HL1 ACSBG1 ZFY SERPINB4 ACAT2 FADS2 SOAT1 UTY KDM5D MPC2 ROPN1 MT1E ALDH6A1 MT1H PRSS3 PPIA PXMP2 CREG1 KRTAP9-4 SFRP1 CXCL1 GSTM1 RAC2 RAN TMEM97 THRSP PRDX2 ACSL1 AZGP1 KRTAP1-5 TPSAB1 KRTAP9-3 SGPP2 FOXC1 SAMSN1 POLR1C HBB LILRB2 FTH1 PTPRC CD86 AIF1 KRT71 H2BC12 KRTAP9-9 GMFG PEX11A SERPINB3 HAO2 CXCL2 CD53 KRTAP4-9 TMEM254 ACADM SLC12A2 DGAT2 KRTAP1-1 EIF1AY MT1F PDHA1 NPIPA1 H1-2 SELPLG CCL4 PLEK MGST1 HMGCS1 S100A11 KRT27 PCCB LDHD GK YME1L1 USP9Y HACL1 MT2A AOAH CYTH4 SRGN THEMIS2 KRT25 PPM1B GSTM2 PIK3CD TLCD4 LAPTM5 ABHD5 IFITM2 ADGRL3 TUBA1C MT1G DHCR24 SLC30A10 KRTAP9-8 CCR1 TYROBP MT1X GK5 CSF2RB SASH3 CIDEA PPARA SRD5A1 SLC2A3 PECR INSIG1 H2BC12L UBIAD1 KRTAP3-3 AGPAT3 CCT2 TFEC SC5D ROPN1B IRF8 FPR1 DDX3Y ORM1 PGRMC1 FAR2 TUBA1B PNLDC1 GLDC PCTP C1orf122 FCGR2A ADTRP KRTAP4-1 KRTAP4-12 KRTAP1-3 IFITM1 PDZK1 IFITM3 KRTAP3-1 BCKDHB ST8SIA4 BRI3BP ALOX15B PRSS2 NCF1 SGK2 CYB5A CYP4F2 HLA-DQB1 LYN GLRX3 RSAD2 KRTAP4-7 HCK FCER1G RPS4Y1 TLCD1 APMAP GPR65 TPSB2 MSMO1

Column: 41540_2025_498_MOESM3_ESM.xlsx-AK-Unnamed_4
Genes (271): KRTAP4-5 PCCB MIGA2 TMED5 GSTM2 KRTAP1-5 ERCC1 LPIN1 AKAP10 CLMP KRT27 DNASE1L2 TM7SF2 UQCR10 PDZK1 APMAP KRTAP3-2 ADTRP HSD3B1 SGK2 SH3GLB1 TMBIM6 HMGCR KRTAP4-9 G6PD BCAP31 SLCO4C1 TLCD4 GK5 GSTM1 DDO DHRS7B NUS1 CERS4 H2BC9 FZD5 KRT71 ALG13 PGRMC1 CPD PM20D1 APOC1 TRIM55 FA2H FDPS SOAT1 KRTAP4-4 MCCC1 SCAF11 PEX3 NBL1 EBP BCAT2 CLSTN3 GABRA4 RDH11 ACAA2 SRD5A1 MT1H KRTAP3-3 ACSL1 UBIAD1 AGPAT1 MRPS33 ULK4 TMPRSS11E RCL1 GHITM MRPS16 RGS9BP GLUD1 PSMB5 ATP6V0B ACADVL UBE2QL1 THRSP PSMA5 FNBP1 MCTS1 HAO2 GAL SLC31A1 TSPAN6 S100A9 C1orf122 KLHDC8B SGPP2 ETFDH ACAA1 HIBADH KRTAP2-1 MRPS11 UQCRC2 SERPINB3 ATP5MC3 FAR2 ELOVL5 PDHA1 KRTAP9-4 KRTAP4-12 FASN HYCC1 FITM2 DLD COL1A2 KRTAP9-9 ALOX15B MSRB1 CRAT SPIDR HADHB PEX19 PCP4L1 NSDHL CIDEA PEX16 ECH1 SLC25A20 ACAD8 DGAT2 PPIA DESI1 NDUFS7 SLC25A11 PDHB ACSBG1 FDFT1 TMEM91 SAMM50 SRGAP2C TSLIG1 ATP5MK SIL1 PNPLA3 LPCAT3 ME1 PXMP2 MGST1 AKR1A1 NADK KRT79 KNSTRN NDUFA2 PCTP PLIN5 DDHD1 PNLIPRP3 DUSP16 ACADM MLIP TLCD1 H1-2 CDK5 PEX11A SLC27A2 TPSAB1 KRT33B SPRR1A SLC46A3 ZFYVE16 ACOX2 HLA-B KLK6 ECHDC2 PDHX GNPAT KRTAP1-3 MRPS25 CYP4F8 HLA-C CYB5A GLUD2 MRPS18A RAB27A MT1F DTX4 KRTAP4-1 GLDC SLC30A10 TST SUOX PXMP4 PDXK PGM1 ZNF91 GATD3 ACAT2 GK3 KRTAP1-1 CCDC80 TALDO1 GK IFITM1 SC5D N4BP2L2 MOGAT1 SRXN1 HLA-DRB1 FADS2 HLA-DQB1 ABHD5 SRD5A3 PLIN2 KRTAP9-3 AIFM1 KRTAP4-3 TMEM97 TKT LDHD HBB MRPL14 CHP1 DNAJA3 SAR1B CDKL2 HMGCS1 PMVK INSIG1 NDUFV2 KRT25 HILPDA SEC14L4 NDUFA13 ACSL5 SLC35A2 IDI1 KRTAP3-1 KRT74 COL1A1 ACSL3 MOGAT2 RTCA REEP5 HADH PNLDC1 CUX2 TXNL4B SPRR1B CEBPD GPT2 UQCRQ PECR S100A7 FBP1 HMGCL MECR CPT2 AGPAT3 ACO1 PRDX2 H2BC12L SNX13 TPSB2 IDH1 BPY2 KRT6A MRPS35 KRTAP11-1 MSMO1 AWAT1 AKR1C1 DHCR7 ALAS1 BRI3BP H2BC12 UBE2F KRTAP4-7 MT1HL1 ELOVL3 MPC2 RBM47

Column: 41540_2025_498_MOESM3_ESM.xlsx-CD-Unnamed_4
Genes (362): CYC1 SFXN4 PAX3 VPS51 RBMS3 KRTAP9-9 AGTR1 CCDC80 OXR1 ZBTB38 TXNDC17 RHOBTB3 SPN NOP14 CD3D PGRMC2 JUP AADACL2 CD80 AR MAPRE3 IL7R NBL1 ITGBL1 KRTAP4-9 GABPA TSPAN8 NLN KRTAP3-3 KRTAP1-3 RAC2 MT1G ZNF704 OCIAD1 MT1X KRTAP4-2 ZBTB44 KRT71 ECM2 TCF7L2 GRAMD2B ZNF581 PID1 WASF3 APOL2 KRTAP1-5 PRR9 SPRR2B GLT8D2 KRTAP3-2 CD247 HEPH ACAT2 EMX2 ZNF611 TMEM97 GPRIN3 SSRP1 XCL1 TCHH ST14 YME1L1 NRG1 TRIM29 RPL12 SH2D1A ATP6V0E1 RAB18 MAP4K3 KRT79 ZBTB16 KRTAP4-7 PDGFD PGF CDK13 LAMA2 TLK1 RNF141 POMZP3 POLR1B LYPLAL1 TCEAL8 GAN RIOK3 GOLGA4 UTP23 ACSBG1 SET TRIM2 ZC3H7B SECISBP2L LNPK KPNA5 CCR7 KRT74 SAP30L AKR1C1 SLAMF1 NCK1 ARMCX1 ADD3 IRX1 NLRC3 MGP CHP2 FBXW12 GTF2H3 IGF1 ARPC5L TIMP2 COL3A1 SASH3 BATF3 GSTM2 GZMB IL32 MT1F LCK C16orf54 ACAP2 HBB SH3BGRL PKP1 DCN PAPSS2 P2RY8 MYO1G SPIN1 ZNF721 KRTAP4-1 ZNF148 PLEKHA5 SLC25A46 CD34 TUFM OPHN1 STAT4 S100A8 SLC44A1 MZT2B ANGPTL1 PIK3CA PTMA PPM1A DCLK1 CMBL AUP1 RECK SPOCK2 TRAF3IP3 TMC8 SCEL FLG OMD GMFG GAL SLIT3 HTRA1 RORA ANAPC16 RBP4 SELL CIDEA KRT25 NCKAP1L ALOX15B PTPRC PPIA SPRR3 CD48 CCDC152 ADH1B SAMSN1 HOPX COX7A2 NR3C1 RPL14 ISG20 MT1H RGS5 OLFML3 SOCS3 HCLS1 WWTR1 NIPSNAP3A GNAI1 CREBRF STAT1 QNG1 HACE1 IL6 CTSK CXCR4 NCOR2 PRDX2 STXBP5 RAB2A PBX1 CDKN1C FBXO28 IL2RA LCE2B FAR2 TPM2 SELPLG ANG ARHGAP45 TRIM33 ADAMTS8 COLGALT1 STK17B CRTAP C5orf46 PLSCR4 USP34 FBLN1 DTX3L MT1HL1 EEF1D DES RHOH GXYLT2 TUBA1C CYP39A1 KRTAP9-4 IGSF10 UBL3 PRELP SPRR1B IKZF1 SERPINB4 CD2 CYTIP TAGAP SLC35E1 KRT27 HAUS2 SCGB1D2 BIN2 CIDEC THRB ITGB2 GPR171 OLFML1 CD53 KRTAP4-4 STAM2 RUVBL2 TUBA1B TRIM38 UACA FGFR1 ALPK1 TPSAB1 RAB11FIP2 FBXL3 RPL27A CORO1A L3MBTL1 BRI3BP INSIG1 ZNF518A ZGPAT ZNF160 CORO7 ZBTB20 PLSCR1 SERPINB3 TUBB3 S100A9 PLAC8 RPL26L1 GBP1 CD28 MBTD1 ELOVL3 KRT6A FYB1 GSTM1 DCTN6 VPS26A PRR11 ARHGAP9 SEC61A1 MCOLN3 HLA-DQB1 FADS2 PTBP1 SLC2A3 ALDH6A1 HOOK3 CD81 LCE1B XG CPE DDX59 SNTB2 SNX20 PARP9 TRIQK TUBB4B SELENOP RAPGEF4 PIK3CD KIZ COL1A2 CD52 TAMM41 KRTAP1-1 HBP1 KRTAP4-12 CD6 JAK3 IL17RD TPSB2 NPIPA1 ZEB1 CRBN PCYOX1 ITK ZNF521 SPRR1A KRT85 DOCK2 ZNF644 ABCA8 PIP4P2 ITGA4 GPR183 ANKRD50 FAM8A1 PLD3 RGS1 DLGAP4 PSMD10 PLIN1 C1orf162 ZAP70 MRPL36 TAF10 KRTAP3-1 MFAP5 PIP PELI2 KRTAP4-3 ACAP1 ARPC1B CCN5 MINDY1 MBD3 KRTAP9-3 FLG2 TUBB6 SNX13 PRKCQ NEGR1 DKK2 SCARA5 RNASE4 TMED9 RPL38 CYBRD1

Column: 41540_2025_498_MOESM3_ESM.xlsx-ICD-Unnamed_4
Genes (255): KRTAP4-7 EEF1D ACADM DPH2 BIN1 GPSM3 MT1H CD58 PCBP4 MAP4K4 MRPL42 KRTAP4-5 C3orf18 PSG5 SFT2D3 RAC1 KRTAP1-3 RABL3 KRT71 PNN LMTK1 NGDN RHEB ZNF7 RPAIN SDAD1 C2orf81 RPS27L CLDN19 HSF4 PSG1 ARHGAP35 ME3 RPS28 CCDC186 EMC7 MTFR1 PPIG RGMA KIF13A PRDM2 PTBP1 FANCI NAV1 PADI2 RAB40B RPS11 ARID1B PTCH2 KRTAP4-4 SPTBN1 MGST1 CIMIP2A DHX36 SERPINB3 BICRA CLOCK CA6 RPLP2 PSD KRTAP3-1 H3-3A MST1 MT-ND6 DDX3Y COL1A1 AKIRIN1 IFI27L1 KRTAP4-1 POLR3GL TMEM63B ZNF765 KRTAP1-1 KRTAP11-1 MT1HL1 KRTAP4-3 COL1A2 PCSK7 ZWINT PGK1 ANLN TMEM70 FAM222B SNRPE KRTAP3-3 OVGP1 KRT6A FOXN3 SPATA2 DRG2 H2BC12L RBM25 USP16 ZFY MMP14 CLIP1 METTL9 RAB2A CTDSPL NPL PDCD1LG2 ATP6V0D1 NUDCD2 OPHN1 OSBPL8 INF2 KRT33B PSG7 LDLRAD4 KRTAP1-5 SUN5 NSMCE2 KRT25 MRPL57 C19orf47 PANX1 ZC3H18 S100A3 ANKRD12 CLK2 PTCRA H2AX AASDH SMCR8 RPS4Y1 CD3D SPRR3 TXN ZNF862 BRSK2 HP1BP3 APLP2 CARS2 INHBC HADH AURKB KIF20A TK1 MCM3 AKR1C1 FARP1 KRTAP4-8 PDE6G SPC25 SPRR1B CSTF2T SLC6A8 MELK ZNF770 SH2D5 ATE1 GPR37L1 BIRC5 PCLAF FAR2 PSG4 GLRX3 KRT27 KRTAP9-9 CDV3 NICN1 RPL27A YME1L1 KRTAP19-1 TFEB KLHL4 ZMIZ2 KRT74 PRR9 COL3A1 C5orf63 KAT7 PTTG1 KRTAP9-4 CLDN15 CRTC1 ATRX OSBPL10 NCOR2 KRTAP4-12 UBE2Q1 COMT CDC20 USP9Y WDR77 ARG2 UBXN4 SPRR1A EIF5B PIWIL2 KRT85 KRTAP4-9 CD47 KRTAP2-1 KRTAP9-3 OR51E2 POLA2 JAG1 RPL38 YBX3 PRRC2C TCHH DSCAM SF3A1 DIAPH1 GNA11 UBE2C PSG9 CREB3 CCNB2 SPRTN PBK B4GALT1 KRTAP17-1 ARGLU1 KRTAP9-8 HSPA12A CACTIN DUSP1 NWD2 PRC1 KRTAP4-11 NAAA RSF1 KRT81 HMGXB3 LRRC15 PRB3 RPL14 USP32 GM2A ESR1 PDPK1 KRTAP3-2 CENPF IL2RG MCL1 RPS10 SPRR2B FCMR OGG1 CUX1 AIF1 MCM2 TCF3 ZNF865 PYM1 PSG6 BOLA2 CPEB1 ZNF527 PIP5K1A SEMA4F TMEM200B GPR107

Column: 41540_2025_498_MOESM3_ESM.xlsx-RS-Unnamed_4
Genes (1527): CUX1 LYZ GTF3C6 TLR8 PFKFB4 MAP4K5 C1QB SPRR2G NYNRIN SRD5A1 DHRS11 USP12 ACSL5 BRD1 BTC ACSM3 CD59 GPI TXNL4B EPHB6 CLSTN1 ORAI1 GZMK ARHGAP5 FLAD1 MYH2 PPIF RPL15 TERF1 DCBLD2 CLEC2D MT1X CAMK2N1 RCAN3 GBP4 UBN2 CECR2 FYB1 PSMC4 COX7B CA3 PHIP C1QA MX1 SWAP70 PCF11 PILRA SENP2 HLF ARMCX1 GYG1 IDH1 AURKAIP1 PPP4R3B CORO1A IDH3B NAMPT DAP3 KRTAP9-3 ITK PDHA1 ELAVL1 GNAI1 PTPRS TNFRSF17 AKAP13 CD2 DNASE1L3 SLC5A6 EFNA5 PKP1 GAL3ST4 GPALPP1 LZIC CEBPD LAPTM5 KRTAP4-7 TMEM91 ARID2 MCTS1 PAIP2B CREG1 MGST1 RPL3 ACSL3 RPS4Y1 LRFN5 MPZL1 RAB15 IL18BP SH3BGRL3 TMEM245 CDKL2 DNAJA3 TEX264 CADM3 ACP5 IFI16 THOC2 SLC25A35 MNDA TNNI1 STAM2 NDUFA9 YTHDC1 ATP12A XG PIAS1 ADAMTSL3 SLC25A6 TSLIG3C DUSP6 HPSE ALAD GK3 ZFAND5 PLAAT3 AIF1 GRPEL1 IGLL5 IL10RA MBNL3 ACTA1 MLXIP XIRP2 ADA2 SUSD4 KLK13 FABP5 CD84 LILRB1 KRTAP4-2 MTCH1 MIGA2 ANKMY2 P4HA2 ECI2 GK5 TCAP HMOX2 LDHD ELMOD2 RASAL2 CDIPT SMIM20 TSHZ1 CSTPP1 ZNF652 PTPN3 SERPINB7 IFITM2 MT1HL1 NT5C3A CD55 SLC25A1 AGTR1 MRPS25 OTUD1 SPIDR MT1H KLHDC8B RARRES1 ITPR2 SSBP2 SYT17 OLAH ADGRF4 WIPF1 IGSF6 CDC73 DHCR7 DTX4 AHNAK2 H2BC12 MSMO1 TMEM254 LAIR1 TLK1 SPRR1A KRT79 SOX7 ARHGAP9 HLA-A P2RY10 EVI2A CCL19 MAP3K20 GDPD2 NRAP CARHSP1 CALHM6 PARD3 STING1 NCOA7 AGO4 CTSC OSGIN2 UBE2A ACOT4 ACP1 PTPN13 KLK10 APPBP2 KIAA0513 ATP5F1B TOMM22 ATP5PF TTF1 AGPAT1 AACS ADAP2 CAMK1D OLFML3 TMEM132B TACC2 RSF1 MTOR PAPLN PEX19 DLG2 CTDSPL ST6GALNAC4 PITPNM3 TGFBI SCCPDH HECA KLHL6 LAMP2 BRD3 PPP1R16B C14orf132 EFHD2 GAL REEP6 CD8A EMC3 TNNT3 ENO1 DOK3 MSRB1 MYL2 GPR155 RNF180 PTPRC WDR72 FOXQ1 CNKSR3 BARD1 BTN3A2 EIF2B3 TLCD1 PVRIG COBL SLC60A1 LCP2 DPP3 ROPN1 PTPN21 CDK5 SLC38A2 TOM1L2 TIMP2 DDO C1orf122 PDSS2 ZNF329 AKR1A1 PDE6A SYNPO2L KNSTRN ZNF256 S100A7A PGM1 SMPD3 TLR1 SESN2 PRXL2A MELTF HLA-DMB NUS1 BIRC3 INSIG1 BBX MAL2 GPR183 KDM5A PLAC9 NPIPA1 PNPLA3 MRPS15 TGM1 SNX24 PHC3 PTBP1 GHITM AGPAT3 H2AJ ANKRD1 KRT27 EXPH5 BMAL2 HLCS LPIN1 SLC25A5 AFF1 PTPN22 CRIP1 SERPINA1 FOS S100A9 C3AR1 SELPLG HSD17B2 MAML2 PLSCR1 SAMM50 KLF4 RASSF6 FRA10AC1 RBP4 MT1F ACADVL CFB SMCO4 WARS1 OSBPL8 UBR4 LNPEP ALDH1A3 KRTAP4-9 RAB23 TRPM4 CLSTN3 UBIAD1 TRAT1 DNAJB2 CTDSPL2 DLGAP5 COL3A1 CHST11 SLC35A2 ICAM3 CTDSP1 DHRS7B FCER1G SLC2A3 YY1 HCLS1 DECR1 ZNF706 CNN1 SLCO4C1 PSMB3 HMGCS1 PRR9 CPD PTPRCAP NDUFV1 GCLM TLR2 SUCLG1 ISG15 ACLY CAVIN1 CHCHD10 AK7 NDUFS3 SLCO3A1 KRTAP1-3 DUSP16 MPC2 APMAP TMEM176B MRPS7 GLUL TPPP3 PAPOLA CARD18 CXCL10 C1orf162 CRBN IFIT3 B2M RBSN SASH3 KRTAP3-2 BCL11B KRTAP4-4 LGALS3BP ATP5F1A HAO2 UST S100A7 CUX2 TCEAL4 SLC35F6 TUFT1 MRPL4 MYD88 ZDHHC2 PLD1 IKZF3 SEC14L4 TST BNIP2 SLA EI24 MOGAT1 UBE2L6 CALML3 WASF2 EVI5 CTSS DPP8 PSMA7 PPP2R3A TMEM97 KIF2C TASOR ATL3 RBKS GPR68 TCEAL3 SNX13 SELENOS SETD2 TCF4 CWF19L2 C6orf132 VNN1 SLC2A13 CHP1 ARID1B TYROBP NAB1 IFITM1 FBN1 CHIC1 ACAD8 AAMDC CCDC80 C1orf53 CERS4 HDAC11 HSP90B1 EIF1AX ISOC1 ARHGAP45 PEG3 HLA-DMA CYBA PLIN5 GIMAP6 ELF2 ARHGEF12 TMEM208 DORIP1 CD48 PTPN14 SGK2 SRPRB AP5M1 RPL18 MICB KMT2C CYP39A1 CYB561D2 ZCCHC7 CFAP251 KRT77 EXOSC7 ZNF395 ITPRIPL2 HIPK2 NSG1 DCTN5 RTF1 C3orf80 HLA-B ENPP5 MAP4 GBP1 MAML3 SLAIN2 LSAMP PNLIPRP3 LAMA5 TRAPPC12 KRTAP4-8 NLRX1 PPP1R14C RAI2 ANG EN1 LAP3 IDI1 SLC31A1 C1orf21 PNLDC1 RNF38 LMBRD1 NCALD S100A12 SPTAN1 DGAT2 PRSS27 LIN7B DCN IFNGR1 AUTS2 TAGAP YME1L1 ANO10 TM7SF2 ZFY TMX2 PEX11A CS ARPC3 CBX7 DDX59 LRP4 SBNO1 ATP6V0B PPM1A NDFIP2 SLC25A11 SP8 PGAM1 GPT2 GLMP KRTAP2-1 TPSAB1 EFS CBFA2T2 ARHGAP25 ENO3 ADTRP OTUB2 HLA-DRB1 NGEF PSMB2 RAC2 TIAL1 JCHAIN CLASP2 HMGCR PANK1 G6PD FGFR2 EPPK1 BRD10 KANSL1L HLA-DOA DOK4 IL13RA1 UTY ATP5PB MS4A7 MOCS1 N4BP2L2 DUSP1 GBP6 DAAM1 SNW1 RCSD1 SOX6 NR1H3 FZD5 GOLGA7 CCSAP RDH11 COL1A2 CD96 PSME1 DRC9 IDO1 MPP7 DUS1L SYNE2 SLC38A1 GM2A MAGI1 TKT MS4A6A CEMIP COL5A2 HCFC1R1 HLA-DRA PCDH7 UBE2E3 AIDA C12orf57 MX2 AJUBA SMARCA1 MPC1 SUGT1 MRLN FBXL3 TPI1 MYH11 SAMSN1 ATOX1 EIF3K ZNF703 TMPRSS11E CCND1 FGR TLCD4 CD163 SLC50A1 SCGB2A2 CDON DEGS1 FOXE1 GPRC5D NBL1 ERG28 CD74 ELOVL5 SH3D19 HACD3 PCCB UBE2S NFAT5 GSK3B MCC CTNNBIP1 ADGRA2 SACK1C ANKDD1A THEMIS2 SEMA3F PLAC8 KPNA4 SMARCC2 ZBTB20 PURA SLC35B1 FOXN3 MYO1F UBE2C THEMIS RBMS2 ADCY2 ARMCX3 NCF4 TCHH CAMSAP3 KLF6 PPARD ASB5 NLGN4Y PLN TYMP C1orf54 MOGAT2 HOPX CNDP1 AIM2 KRTAP9-8 KRT71 BIN2 C1S KCNMB4 RER1 KDM3B ACSBG1 PSMA4 DSG1 CERS6 JAM3 CKS2 HK2 ADAMTS15 TET3 ACTN1 DDHD1 PNP STAR KDM5C PIP PGRMC1 NDUFA3 ITGAL PPIA HLA-F SORBS2 DERL1 PSMA5 TMBIM6 SNRK HOXB7 KRT33B PDGFA BCKDHB NFIX SLK ADAMDEC1 ACTN2 CD81 KRT6A KRTAP3-3 HSPA2 GPR65 COX6A1 PHYHIP CPNE3 SNCA AOAH TSPAN6 CACYBP MYOZ2 SLAMF7 IRF8 SLC7A7 KIF2A STN1 MCAT APOL1 LIPG BCR HOXA7 SPNS2 RFX7 RALBP1 EBP SLC25A20 COTL1 SERPINB9 CYC1 TAP1 DACH1 CNOT2 PLXNA2 GLDC STXBP5 SUOX TAP2 PRIMPOL PYGM CYCS PCMT1 CCL4 ACADM TNFSF13B TRIM14 SLC35F5 GIPC2 TIGAR ZNF57 HOXC6 EMP1 OAS2 HOOK3 AKR1C1 LYN BCAP31 ID2 CD86 C1R PSME4 PM20D1 ADGRL3 ETV3 H2BC12L PGK1 TIMM50 SPARC DLAT DOCK2 NFIC AZGP1 PGAP4 CCDC86 HCST SPAG16 CD83 RNASE6 SMURF2 TNFRSF19 APOL3 SPAG9 CLDN10 ABRA VOPP1 ZBTB16 PPP1R12A IFI27 HMGCL TMEM135 DHCR24 GZMB ARHGDIB IL20RB COMTD1 FOXC1 SMAD4 KRTAP9-9 ST8SIA4 MZB1 PTAFR ZFYVE21 ESRRG SURF4 RHOT1 ZBTB33 TMEM43 ELOVL3 RO60 IDH2 CCDC6 CD53 HSPA9 TENT5A ZNF254 LPCAT3 SNX20 HOXA1 GIMAP4 FER UBQLN1 CSF2RB CD247 CST7 GSTM2 STAG2 LMOD3 TLCD3A ORMDL2 KRT35 UBTF RGS9BP PREX1 LMNA DLD DAPK2 WNT5A PSMB10 MMAB PTPRE LAMTOR4 KRTAP9-4 LYRM7 NTAN1 COX5B IFITM3 CRTAP PPP1R3A RASSF4 INPP5A FDPS MYO9A AURKA NSDHL FSTL1 CDK5RAP1 MDH1 PCP4L1 TRIM22 IL7R FRMD4A CAB39L XAF1 MYH14 TALDO1 SP110 GOPC ADAM19 KPNA2 PPP2R2C NAP1L2 CXCR4 TMEM213 SGPP2 NPL ASAP2 ARPC1B KIF13A SERBP1 ACSL1 PUM1 HUNK ELL3 TNFSF13 FAM117A KCNK7 TBL1XR1 MTCH2 HACL1 CLEC7A MRPS11 ULK4 KRTAP11-1 PLEKHO1 SMPX COL17A1 MCCC2 IL12RB1 FBXW7 SOX5 CHP2 ITPR3 USP47 CNDP2 SCGB1D2 SLC25A15 TBC1D20 GIMAP2 PLLP KRTAP3-1 MXI1 PPP1R13L PDLIM5 LIMCH1 NHSL1 WEE1 PLAGL1 CNKSR2 GZMA GMFG FADS2 TCEA1 ALOX15B CDHR1 IL4R TMEM237 TPD52L1 SPRY1 LY6E PCTP HBB ROPN1B CORO1C IFNLR1 PIK3CA AGTRAP TMC8 STAT1 HOXC10 VDAC1 ETFDH HADHB MPEG1 JAK3 DNAH17 MIDEAS PRF1 CMTM7 GPSM2 FAXDC2 TMEM41B ZNF148 SH3BP4 CHI3L2 WAC SYT8 HADH PC GSTM1 SLC30A10 MCAM RTP4 CASQ1 ASPA IKZF1 ECH1 DDX3Y LCP1 PTAR1 SYNCRIP KDM5D BCL2L10 IFI44 COX6B1 GNA11 PXMP4 IFI35 TOR1AIP1 GLUD2 TLCD2 FH SACK1A PSMC3 LZTFL1 ERCC1 EIF4ENIF1 WWTR1 GALNT1 ATP2B4 CSF2RA CRAT SLC38A4 SAR1B APOL6 PUM2 USP3 KCTD15 PHB2 FDFT1 HEBP1 ACACA INPPL1 SERPINB3 RPL12 SCD SELL UTRN CLMP CCL5 PSMB9 F3 SOAT1 RAB31 SCEL PRDX2 EPHB1 PLAAT4 PEX16 ANKRD50 RHPN2 KLF5 PARD6G WDR77 VPS26B ACP2 SERPINB4 COX8A CXCL9 HLA-DQB1 THRSP GOLGA8A CKM SGMS1 RAPGEFL1 SLC15A1 TMEM176A PPM1B APOL2 AUH COX5A PGD DSC3 TPM3 IRF1 UNC5B ASH1L ITGB2 C1QC TTLL4 PDZK1 TTC39B KYNU WNT7B FPR3 HYKK SDHA CYB5A BPTF MRPL12 GABRA4 CLDN1 APCDD1 MAFB APOC1 NDUFS2 LAMB4 BCAT2 NLRC3 SCO1 TNFRSF1B MAF CHRNA9 PGAP1 IL36G ATG14 HLA-DPA1 RRAGD DSTYK NPAT TRDN IGIP RORA KIF21A PKLR RMDN3 PGAM2 ACOX2 C8orf88 FASN PTGS1 FKBP11 TAF7 DNMBP ZC2HC1A NIT2 SLC46A3 LILRB2 AKR1B10 SERPINA12 UBE2F EML1 ZNF43 MLIP POU3F1 RAB27A TNRC6A KRT85 CD274 PMVK FOXP2 IRF9 DCXR DTX3L NDUFA10 S100A3 PTPRF SH2D1A KRTAP4-5 JAG1 GSDMD OSBPL6 KRT74 LRG1 ACSS3 UBE2N NCKAP1L HYCC1 CCR1 DFFA ALDOA FAM117B P2RY8 MYOZ1 TMED10 CCNB2 SFPQ CTSB TRAF3IP3 CEP55 AKNA TET2 BZW1 IL37 KLF10 IFI6 FA2H SPRR3 EPB41L4B CXCL11 UBE2L3 ACO1 SP1 MT1G CHI3L1 HMOX1 WDR47 PIK3C3 HLA-G KRTAP4-3 BATF2 TFEC SLC25A3 ACOT7 RAB1A USP7 MRPS16 PJA2 HOXC9 WWP1 MINDY2 LGALSL LILRB3 SPRY2 PPP2R5C UQCR10 ZNF548 KRT25 PDHB TNNC2 HCK GSTZ1 ACAA2 TPD52 TULP3 LY96 BAG1 CSTB CDK1 TNFRSF10B SLC25A18 PDHX LCK ATP5MK SPRR2B ACTG2 NIPBL RXRA ECHDC2 F2RL1 LRCH1 JAKMIP2 BTD PIK3CG ALDH3A2 LPAR1 KAT6A SCD5 MECR SPATS2 SLC5A1 LFNG UQCRQ MID2 RPL14 PLAUR BRI3BP LTB ATP6V0C AZIN1 SLAMF1 TCN1 SOS2 DCAF5 PARD3B DDR2 ABHD14B PDIA6 SAP18 ECI1 MEF2A NMNAT3 TFAP2A GPRASP3 ZEB1 TUBA1A NCOR2 ACAT2 HNRNPU ACER3 CD52 KLC3 HAVCR2 LPXN DIP2C PSME3 ZNF721 MYL11 SH2B3 CYBRD1 PSMB8 LDLRAD3 UHRF1 AWAT1 GIMAP1 RALGAPA1 CPT2 RASAL1 KRTAP4-12 BDH1 CSRP3 RRM2 MYCL CTSZ STAG1 EPSTI1 ALOX5AP CAVIN4 BNIP3L MYL1 IGFBP5 VPS26A KRAS SNX1 RAPGEF4 IFNG KLK6 CEACAM7 GATA3 PCP4 KLHL41 MORF4L1 TMEM33 PEX3 LMOD2 GGNBP2 XK TCIRG1 ID4 POF1B CEP63 ZNF658 ARHGEF10 SETD5 PLIN1 SRXN1 MFSD2A CD3D IFI44L CIZ1 CCR2 VEZF1 SCARA5 TAF3 DNAJC21 PARP14 WNT4 DIRAS3 PLEKHF2 ATP5MC3 CDKN3 MYOT FBXO21 KRTAP1-1 SKI DHRS9 PTEN TTN ABHD5 CDC42SE1 FOSL2 NABP1 PBK RNF141 SLC22A15 KMT2E KRTAP4-1 RUFY3 TRIM55 JAML FAR2 ACADL OAS1 CD200 TPSB2 RABGAP1L MRPL33 FERMT3 S100A8 LCORL PRR15L PDGFC GALK2 SLC15A3 PEX13 KATNAL1 HILPDA HSD3B1 EIF1AY MMP28 PBX3 BCAP29 KRTAP17-1 AIFM1 PSMB7 PAFAH2 WNT2B VPS51 RTCA USP9Y USP54 FBXO9 CDK13 PI3 PDSS1 HOXA5 AP2S1 ZNF704 KRTAP1-5 AK2 COQ4 HLA-DPB1 SLC44A1 REEP5 COQ9 LCN2 UQCRC2 ATP13A1 MRPL41 KRT81 ISG20 NUCKS1 NDUFS7 PPM1K GNPAT CRY2 DENND4C IL26 CXCL14 FBP1 YWHAQ LEPROTL1 TSLIG2 MRPS12 PSMA3 NR3C1 HOXA3 NCOA1 BCAR3 DSC1 PPP2R5E HOXA10 PDXK ZC3H14 SPRR1B PPARG MS4A4A PMPCA TRIL CANX MAP1B USP34 ACP3 IMMT ME1 IL4I1 SRGAP2C ALAS1 PRPF38B KRT6B LANCL1 POU2AF1 CCR5 PXMP2 ITPRID2 DST DNASE1L2 GATAD2B CLDN23 ICAM1 ISOC2 CALHM5 CNGA1 C9orf152 LYPD6B SPPL3 ACSS2 COL1A1 SDHC GLUD1 NADK CIDEA MCCC1 MOXD1 COL5A1 PAK6 KBTBD7 CD3G GATD3 ACAA1 DCD ANTXR1 ARHGAP36 FNIP2 CMPK2 ERO1A FOXJ2 GPR84 FITM2 SLC12A2 MBNL1 PLEK RTN4 SRGN SNX10 UPB1 APOBEC3G NOP16 GJB2 MAP4K1 ZXDB RECK MLLT10 CYBB TMED5 SRPK2 MYBPC2 FOXN1 BBLN BTBD7 PECR SPTBN1 SERTAD2 VAMP4 SUB1 RELL1 GOT1 RNASE4 EVI2B MED13L CD14 WIPF2 PLA2G7 FNDC4 MPDU1 PLIN2 SH3GLB1 SH3RF2 CYP4F8 GPD1 CLOCK SMIM14 MFAP5 IL32 SLC11A2 NCF1 GBP5 HLA-C SLAMF8 PLEKHA5 KCNJ15 CYP4F2 RBM47 LAT RHOH GK PARP9 BICRAL BMP2 CMTM8 JDP2 CHN1 SC5D OASL ODR4 FAABTP
